Paper: PMC6309607
Gene lists read by software from the paper's tables and supplementary files (Rummagene). Names were converted to human gene symbols, whatever the organism studied; row order is not kept.

Column: 11682_2018_9910_MOESM2_ESM.xlsx-Table_7-gene_symbol
Caption: To obtain the lists of predicted most-affected single gray matter regions (Tables **S1**)  (XLSX 271 kb)
Genes (1173): A2ML1 ABCA2 ABCA8 ABCG1 ABHD17B ABL1 ABTB2 ACAD11 ACBD5 ACER3 ACIN1 ACTN2 ACTR3B ADA ADAM10 ADARB2 ADCY1 ADIPOR2 ADORA2A AGK AGO2 AIF1L AK4 AKAP17A AKT1 ALDOA AMER2 AMOTL2 ANAPC16 ANGPTL2 ANKIB1 ANKRD13A ANKRD40 ANKRD44 ANLN ANP32B AP1S1 AP2A1 AP4S1 APBA2 APLN APOD ARAP1 ARAP2 ARF3 ARGLU1 ARHGAP23 ARHGAP5 ARHGEF10L ARHGEF37 ARHGEF40 ARHGEF6 ARHGEF9 ARID1A ARIH2 ARL5A ARL6IP6 ARMCX5 ARPP21 ARRB1 ASPA ASXL1 ATG16L1 ATG4C ATM ATOSA ATP2B2 ATP2B3 ATP6AP1 ATP6V0C ATP6V0D1 ATXN1L ATXN7L1 AZGP1 B3GAT2 B3GNT9 BAHCC1 BAZ2A BBIP1 BCAM BCAS1 BCAT1 BCHE BCL2L1 BEND7 BHLHE41 BLM BLOC1S5 BMPR1A BOK BPTF BRD7 BRD8 BROX BTBD7 BTD C10orf90 C11orf71 C11orf87 C14orf93 C17orf100 C17orf107 C1QTNF3 C1orf122 C1orf216 C3orf80 C9orf85 CA14 CA2 CAB39L CACNA1B CACNA1C CACNA2D3 CADM3 CALB1 CALCOCO1 CALM3 CAMK4 CAMKK2 CAPN2 CAPN3 CAPN7 CARD8 CARHSP1 CARS1 CASC3 CASQ1 CBLN4 CCDC40 CCDC85C CCDC9B CCP110 CD200 CD22 CD46 CD9 CDA CDC42EP1 CDCA7L CDH13 CDK14 CDK18 CDK19 CDK20 CDK2AP1 CDKN2C CDR2L CEP104 CEP112 CEP162 CEP350 CEP41 CEP43 CEP97 CERS2 CERS4 CFAP36 CFAP97 CFL2 CGN CHGB CHRAC1 CHST11 CIBAR1 CLDN11 CLDND1 CLHC1 CLIP2 CLMN CLN8 CLSTN3 CLUL1 CMAS CMBL CMIP CNDP1 CNIH3 CNKSR3 CNNM2 CNNM3 CNOT6 CNP CNTN2 CNTNAP1 COG2 COL5A3 COL9A1 COL9A2 COPS3 CPM CPOX CPQ CPSF2 CRACDL CRB2 CREB5 CREBBP CRIPT CRK CRTAP CRTC3 CRYBG3 CSK CSMD1 CSRP1 CTBP2 CTDSP2 CTNS CUEDC1 CXCR4 CYB5R2 CYP20A1 CYP26B1 CYREN CYRIA CYTH1 DAAM2 DAB1 DAXX DBNDD2 DCAF12 DCAF4 DCAF6 DCAF7 DCBLD1 DCLK1 DDIT4 DDIT4L DDX11 DDX17 DDX23 DDX3Y DENND2A DENND5A DGKB DHCR7 DHX38 DICER1 DIP2A DIP2B DIRAS2 DLC1 DLEU7 DLGAP1 DLGAP2 DLL1 DMD DNAH17 DNAJC5 DNASE1 DNHD1 DNM1 DNM2 DOCK1 DOCK10 DOCK5 DOCK9 DOT1L DRC8 DUSP1 DUSP10 DUSP16 DVL2 DYNC1I1 DYNC1LI2 DYSF EDIL3 EED EEIG1 EFHD1 EFNB3 EFTUD2 EGR1 EGR3 EHD3 EHMT1 ELF1 ELF2 ELMOD1 ELN ELOVL1 ELOVL6 EML2 ENAH ENC1 ENOX2 ENPP2 EPB41L3 EPC1 EPN2 ERBB3 ERBIN ERG ERMAP ERMN EVI2A EZH1 EZR FA2H FAM107B FAM114A1 FAM124A FAM163B FAM193A FAM221A FAM222A FAM234B FAM43A FAT3 FBXL7 FBXO2 FCHO2 FCHSD2 FDFT1 FEZ1 FGF1 FGFR2 FLCN FMNL2 FMNL3 FOXJ1 FOXN2 FOXN3 FOXO4 FRMD4B FTSJ3 FYCO1 FZD8 G3BP1 GAB1 GAB2 GABPA GABRA3 GABRA4 GABRA5 GABRG2 GAD1 GAL3ST4 GALM GAPDH GAREM1 GAREM2 GARRE1 GCN1 GDAP1 GDF11 GGT7 GIGYF2 GIMAP7 GIPR GJB1 GJC1 GLDN GLTP GNA13 GNAL GNG7 GOLGA7 GOT1 GPATCH2L GPBP1L1 GPER1 GPI GPR176 GPR37 GPR62 GPRASP2 GPRASP3 GPRC5B GREM2 GRHPR GRM7 GSE1 GSKIP GTF2H2C GTF2I H2AZ2 H3-3A HACL2 HAUS3 HAUS6 HBP1 HCFC1 HCN1 HDAC1 HDGF HDIP1 HEATR5A HEBP1 HEG1 HEY2 HHIP HIBCH HIGD1B HIP1 HIPK2 HMBOX1 HMG20B HNRNPA2B1 HNRNPA3 HNRNPH3 HNRNPM HOMER3 HP1BP3 HPCAL4 HPS4 HSD17B4 HSPA2 HSPB2 ICE2 ICOSLG IFI27 IFIT2 IGF1R IGFBP5 IKBKB IL17RB ING5 INPP1 INPP4A INPP5K INPPL1 IPO8 IQCE IQGAP1 IRF2BP2 ITGB1 ITGB5 ITGB8 ITPK1 ITPRID2 IWS1 JAM2 JAM3 JUP KALRN KANK2 KANSL1 KAT6A KATNAL2 KCNAB1 KCNH8 KCNJ10 KCNJ16 KCNK1 KCNV1 KCTD11 KCTD18 KDM1B KDSR KHDRBS2 KHSRP KIAA0513 KIAA1549L KIF13A KIF13B KIF19 KIF1C KIF5A KIF5B KLC1 KLF15 KLF3 KLF4 KLHL24 KLHL32 KLHL36 KLHL5 KLK6 KMT2C KMT5A KRABD2 KRCC1 KRT222 KTN1 LACC1 LAMB2 LAMP1 LAMP2 LAYN LBR LDLRAD4 LDLRAP1 LETM1 LHPP LIMCH1 LINGO1 LIPA LIX1L LONRF2 LPAR1 LRATD1 LRATD2 LRCH3 LRP11 LRP5 LRP6 LRRC1 LRRC58 LRRC8B LSM14A LSS LYPD5 MADD MAF MAG MAL2 MAML1 MAN2A1 MAP3K2 MAP4 MAP4K4 MAP4K5 MAP7 MAPK7 MAPK8IP3 MAPKAP1 MARK1 MAT2A MAX MB21D2 MBTD1 MCAM MCM7 MCUR1 MDGA1 MDH1 MDM4 MED1 MED12 MED13 MED13L MEGF9 MEX3C MFSD11 MGA MGAT1 MGLL MICALL1 MID1IP1 MIER1 MINDY1 MIS12 MKLN1 MLIP MLLT6 MLYCD MOB3B MOBP MOG MON1B MORC3 MOSPD2 MPP3 MPPED1 MPST MRAS MRPL43 MRPS30 MSH6 MSRB3 MSX1 MT-ATP6 MT-ND5 MT1E MT1F MT1G MT1H MTCL1 MTCL2 MTF1 MTFR1 MTMR10 MTSS1 MTSS2 MTURN MTUS1 MTUS2 MVB12B MXI1 MYO18A MYO1D MYO9B MYOT MYRF MYT1 N4BP2L2 N4BP3 NAA16 NACC2 NADK NADSYN1 NAGLU NAP1L5 NAV1 NBPF1 NCALD NCAPD2 NCBP3 NCOA1 NDE1 NDEL1 NDRG3 NDRG4 NDUFAF7 NDUFB9 NEK7 NETO2 NEU1 NFASC NFATC3 NFIB NGEF NHERF2 NINJ2 NIPBL NIPSNAP3B NKX2-2 NMNAT2 NNAT NOTCH1 NPC1 NPTX1 NPTX2 NPTXR NR2F2 NRBF2 NRSN1 NSG1 NSG2 NSL1 NSMCE4A NUB1 NUDCD2 NUDT16 NUDT16L1 OLA1 OLFM1 OLFM3 OLIG2 OMA1 OPCML OSBPL2 OSBPL6 OTUD7B P2RX7 PACC1 PACS2 PACSIN1 PACSIN3 PADI2 PAF1 PAIP2B PAK1 PAK4 PAN2 PARM1 PARP1 PAXBP1 PBX3 PCDH8 PCDH9 PCM1 PCMTD2 PCNA PCSK1 PCSK6 PDCD4 PDCL PDE1C PDE6B PDE8A PDGFRB PDK3 PDP1 PDZD2 PEAK1 PEPD PER1 PGGT1B PGRMC1 PHC3 PHF10 PHF19 PHF2 PHF21A PHF3 PHF8 PHLPP1 PHRF1 PI4K2B PI4KA PIEZO2 PIGM PIK3C2B PIP4K2A PITPNM3 PKD2 PKM PKN2 PKNOX2 PLAAT3 PLCB3 PLCG1 PLCL2 PLD1 PLEKHB1 PLEKHG3 PLEKHH1 PLEKHH2 PLEKHM2 PLK2 PLLP PLP1 PLPP1 PLPP2 PLPPR5 PLXNA4 PLXNB1 PLXNC1 PM20D2 PNISR PNMA8A PNOC PNPT1 POFUT4 POGZ POLG2 POLH POLR2F POLR3GL POU3F2 POU3F3 PPFIBP2 PPM1B PPM1K PPP1CC PPP1R14C PPP1R3G PPP2R1B PPP4R1 PPP4R2 PPP4R3A PPP6R3 PPT2 PRELID3B PRELP PREP PREX1 PRICKLE1 PRICKLE4 PRIMA1 PRKAG2 PRKCD PRKD1 PRKD3 PRPF38B PRR18 PRR5L PRRG1 PRSS16 PRX PSEN1 PSMC3IP PSPH PTH2R PTP4A2 PTPN21 PTPN23 PTPN3 PTPRE PTPRO PTRHD1 QDPR QKI R3HDM1 RAB27B RAB28 RAB29 RAB3C RAB3IP RAB6B RAB9A RAF1 RAI14 RAP1A RAP2B RARB RASA4 RASGRF1 RASGRF2 RASGRP1 RASGRP3 RASSF2 RASSF8 RB1CC1 RBM17 RBM28 RBM33 RBM39 RBM4B RBM7 RBPMS2 RCBTB1 REEP1 REEP3 REEP5 RENBP REPIN1 REPS2 RERE RET RFC1 RFFL RFK RFTN1 RFTN2 RGCC RGMA RGS4 RGS6 RHBDL2 RHOJ RHOQ RIMBP2 RIMS3 RIPOR3 RNASE1 RND2 RNF13 RNF130 RNF150 RNF5 RNFT2 RORA RPGRIP1L RPL35A RPL36AL RPS21 RPS27A RPS29 RPS6KA2 RPS6KA5 RRP1B RSRP1 RTKN RTL8B RUFY1 RWDD4 S100A4 S100PBP S1PR5 SAFB2 SALL1 SALL3 SASH1 SAV1 SCD SCG2 SDE2 SDR16C5 SEC31A SEC61A2 SELENOP SELPLG SEMA4D SEMA6A SERHL2 SERINC5 SERTM1 SESN3 SESTD1 SETD2 SF3B1 SF3B2 SFMBT1 SFRP1 SFRP2 SGCB SGCE SGK1 SGMS1 SGPL1 SGTB SH3BP4 SH3BP5 SH3PXD2B SHANK2 SHC4 SHISAL1 SHROOM1 SHROOM4 SHTN1 SIGLEC8 SIN3B SIPA1L1 SIRAL1 SIRAL2 SIRT1 SIRT2 SKA2 SKI SLAIN1 SLC12A5 SLC12A7 SLC12A9 SLC17A7 SLC20A2 SLC22A17 SLC25A30 SLC25A48 SLC26A6 SLC29A1 SLC2A1 SLC30A1 SLC31A2 SLC36A1 SLC38A2 SLC39A11 SLC41A1 SLC44A1 SLC45A3 SLC4A11 SLC5A11 SLC61A1 SLC6A12 SLC6A17 SLC6A8 SLC6A9 SLC9D1 SLCO1A2 SLIT3 SMAD4 SMAD5 SMAD7 SMAP2 SMARCC1 SMC1A SMC3 SMDT1 SMOC1 SMOX SMTN SNRNP48 SNRPN SNX1 SNX19 SNX6 SOCS4 SORCS3 SORT1 SOS2 SOX10 SOX13 SOX8 SP1 SPAG9 SPCS3 SPEN SPOUT1 SPRYD3 SPTLC2 SRCAP SRSF1 SRSF10 SRSF12 SRSF4 SSH2 ST18 ST6GALNAC5 STAG1 STAG2 STAMBPL1 STARD9 STAT5B STRADB STRIP2 STS STX16 STX3 STXBP3 SULF2 SUN2 SUPT20H SUPT6H SWAP70 SYF2 SYN2 SYNCRIP SYNJ2BP SYNRG SYP SYPL1 SYT13 SYVN1 TACC1 TAF1C TAF4 TAF8 TAFA1 TAL1 TANC1 TAPT1 TARS3 TASOR TBC1D14 TBC1D20 TBC1D30 TBC1D8 TBC1D9 TBC1D9B TCEAL7 TCF12 TCF3 TCF7L1 TCFL5 TCHP TCP11L2 TECR TEX261 TF TFDP1 TGFA TGFB1I1 TGFB3 THBS2 TIMMDC1 TIPE3 TJAP1 TJP1 TLE4 TLN2 TM4SF18 TMC6 TMC7 TMCC3 TMEM123 TMEM132D TMEM165 TMEM170A TMEM184B TMEM229A TMEM268 TMEM273 TMEM278 TMEM63A TMEM79 TMEM87A TMEM98 TMTC2 TMTC4 TMX1 TNKS2 TNPO1 TNS1 TNS2 TOB2 TOM1L1 TOMM20 TOMM40L TOMM7 TOMM70 TP53INP2 TPGS2 TRIM41 TRIM59 TRIM62 TRIM65 TRIM8 TRMT13 TRPV3 TSC22D3 TSPAN11 TTC31 TTYH2 TUBA1B TUSC3 TWF1 TWSG1 TYMS UBAC1 UBE2G2 UBE2O UBIAD1 UBR5 UBXN4 UFD1 UGT8 UNC119B UNC13A UNC5B UNC5D UNC79 USF2 USP24 USP34 USP47 USP54 USP8 VAMP3 VASH1 VAT1 VCAN VEGFB VEZF1 VPS54 VSTM5 WAPL WASHC4 WDFY2 WDR20 WDR55 WDR59 WDR6 WHRN WNK1 WSCD1 WWC3 XPNPEP3 XPR1 YES1 YTHDC1 ZBED11 ZBTB12 ZBTB7B ZC3H10 ZC4H2 ZCCHC12 ZCCHC24 ZDHHC2 ZDHHC23 ZDHHC9 ZEB1 ZEB2 ZFX ZHX1 ZMPSTE24 ZNF106 ZNF146 ZNF181 ZNF22 ZNF224 ZNF234 ZNF235 ZNF24 ZNF260 ZNF302 ZNF319 ZNF326 ZNF385A ZNF397 ZNF438 ZNF532 ZNF536 ZNF558 ZNF565 ZNF599 ZNF621 ZNF644 ZNF646 ZNF664 ZNF672 ZNF708 ZNF800 ZNF853 ZNHIT6 ZNRF1 ZSCAN21 ZSCAN29 ZSCAN32 ZSWIM6 ZSWIM7 ZZZ3

Column: 11682_2018_9910_MOESM2_ESM.xlsx-Table_8-AACS
Caption: To obtain the lists of predicted most-affected single gray matter regions (Tables **S1**)  (XLSX 271 kb)
Genes (1734): A2M ABCB11 ABCC1 ABCC2 ABCD4 ABCG1 ABHD17B ABHD17C ABITRAM ABLIM1 ABR ABT1 ACBD5 ACOT7 ACOXL ACSBG2 ACSL3 ACTG2 ACTN1 ACTN4 ACVR1 ACVR1B ADAM12 ADAM19 ADAM33 ADAMTS10 ADAMTS12 ADAMTS16 ADAMTS2 ADAMTS4 ADAMTSL5 ADAR ADARB1 ADARB2 ADCY5 ADCY9 ADGB ADGRA3 ADGRF5 ADGRL4 ADGRV1 ADRA1B ADSS1 AGAP1 AGAP5 AGO2 AGPAT3 AGPAT4 AGPAT5 AGPS AGTR1 AHCYL2 AHDC1 AHI1 AHNAK2 AHRR AIG1 AJAP1 AK5 AK8 AKAP11 AKAP13 AKAP19 AKAP7 AKR1C3 ALB ALCAM ALDH7A1 ALK ALOX5 ALPL AMBRA1 AMOTL2 ANAPC16 ANK1 ANK2 ANK3 ANKFY1 ANKLE2 ANKRD11 ANKRD13A ANKRD28 ANKRD29 ANKRD40 ANKRD53 ANKRD55 ANKS1A ANKS1B ANO4 ANO7 ANPEP ANTXR1 ANTXR2 ANXA3 ANXA5 AOPEP AP1B1 AP1M2 APBA2 APBB1 APBB1IP APBB2 APC APOBEC1 APPL1 ARF1 ARFRP1 ARHGAP15 ARHGAP20 ARHGAP26 ARHGAP33 ARHGEF10L ARHGEF12 ARHGEF28 ARHGEF3 ARHGEF4 ARHGEF7 ARID1A ARID1B ARID4B ARL10 ARL15 ARL6IP1 ARMC9 ARMH1 ARSG ASAH2B ASAP1 ASAP2 ASB2 ASIC2 ASPSCR1 ATF7 ATF7IP2 ATG14 ATG7 ATIC ATP10A ATP1A3 ATP2B2 ATP2B4 ATP6V0E1 ATP6V0E2 ATP6V1H ATP7B ATP8A2 ATP8B2 ATXN1 ATXN7L2 AURKB AUTS2 AVIL AXDND1 B3GALT1 B3GAT3 B4GALT6 BAALC BACH2 BAHCC1 BAHD1 BAK1 BARX2 BBIP1 BBX BCAR3 BCAS3 BCAS4 BCL11B BCL2L2-PABPN1 BEGAIN BFSP1 BHLHA15 BICC1 BIRC5 BLNK BMAL1 BMP2 BMPR1A BNC2 BNIP3 BNIP5 BRF1 BRINP1 BTBD17 BTBD2 BTBD9 BTD BTG1 BTG3 BTN3A2 BUD31 BZW1 C10orf90 C12orf75 C1QTNF12 C1QTNF2 C1QTNF4 C1R C1orf159 C1orf53 C1orf74 C2CD2 C2CD4A C2orf72 C8orf44-SGK3 C9orf40 CA5A CABP1 CACHD1 CACNA1C CACNA1E CACNA2D1 CACNA2D3 CACNG2 CADM1 CADPS CALD1 CALHM3 CAMK1D CAMK2D CAMK2N1 CAMK4 CAMKK2 CAMKMT CAMKV CAMSAP3 CAMTA1 CAPN2 CASQ2 CAVIN2 CBFA2T2 CBLL1 CBX6 CC2D2A CCDC138 CCDC3 CCDC33 CCDC88C CCDC93 CCN1 CCNY CD2AP CD2BP2 CD320 CD46 CD59 CDC42BPB CDC42EP3 CDC6 CDH23 CDH3 CDK14 CDK15 CDK2AP2 CDKAL1 CDYL CEBPG CELF2 CELF4 CELSR1 CELSR3 CENPF CENPP CENPS-CORT CEP170 CEP350 CEP70 CERS2 CERS6 CETP CFAP90 CFDP1 CGNL1 CHI3L2 CHKA CHN2 CHORDC1 CHRNA4 CHRNB2 CHST11 CHSY1 CHURC1-FNTB CIITA CILP2 CIMIP2B CIMIP2C CIROZ CIT CLASP1 CLCA1 CLCA2 CLCN1 CLDN10 CLDN11 CLEC16A CLEC19A CLHC1 CLIP3 CLMN CLPSL1 CLSTN2 CLU CMIP CMSS1 CMTM8 CNN2 CNN3 CNOT6L CNPY1 CNST CNTN1 CNTN3 CNTN6 CNTNAP2 CNTNAP4 COA1 COA7 COBL COL13A1 COL14A1 COL17A1 COL1A1 COL26A1 COL6A3 COL6A5 COL9A1 COL9A2 COLEC10 COPZ2 COQ8B CPEB2 CPEB3 CPNE2 CPT1A CPZ CRABP1 CRACD CRADD CRAMP1 CRCP CREB1 CREG1 CREG2 CRHBP CRIM1 CRIP2 CRISPLD2 CRLF1 CRMP1 CRTC3 CSF2 CSF3 CSGALNACT1 CSMD2 CSMD3 CTBP2 CTDSP2 CTDSPL CTNND2 CTSO CTTNBP2 CTXN3 CUBN CUX1 CXCL2 CYB5R2 CYB5R3 CYP26C1 CYP51A1 CYREN CYSTM1 CYTH3 DAB2IP DAG1 DAGLB DAP DAPK2 DARS2 DCAF12 DCAF7 DCBLD2 DCLK1 DCP2 DDIAS DDX19B DDX47 DENND2A DENND4B DEPDC1B DESI2 DGKZ DHCR7 DHRS12 DIAPH1 DIP2C DIPK1B DIS3L2 DISP1 DIXDC1 DLC1 DLGAP2 DLGAP4 DMXL1 DNAAF5 DNAH10 DNAH17 DNAH2 DNAH7 DNAJB6 DNAJC15 DNAJC17 DNAJC24 DOCK1 DOCK10 DOCK2 DOCK4 DOP1B DPP10 DPP6 DPYSL2 DPYSL3 DPYSL5 DRD3 DTNBP1 DUOX1 DUSP5 DUSP6 DYNC1I1 DYNC2H1 DYNLRB1 DYNLT5 EBF1 ECE1 ECRG4 EDEM1 EDNRB EEA1 EFCC1 EFR3B EGFLAM EGFR EGLN1 EHBP1 EHBP1L1 EHD4 EHMT1 EIF2AK1 EIF4G3 ELAPOR1 ELAVL2 ELF5 ELFN2 ELK3 ELMO1 ELP4 EMILIN2 EMP1 ENTPD1 ENTREP2 EPAS1 EPB41L3 EPHB1 EPPIN-WFDC6 EPS8 ERBB2 ERBB4 ERC1 ERC2 ERI3 ERN1 ERRFI1 ESRP2 ESYT3 ETFBKMT ETS1 ETV5 ETV6 EVA1A EVL EXOC3L2 EXOC3L4 EXOC6B EXT1 EXTL3 EYS F11 F11R F2RL1 FADS3 FAM110B FAM120B FAM131C FAM13B FAM167A FAM168A FAM180A FAM184A FAM184B FAM193B FAM219B FAM234B FAM53B FANCC FANCE FARP1 FAT3 FBN1 FBXL7 FBXO21 FBXO27 FBXO38 FBXO40 FBXO46 FBXW11 FDCSP FEM1B FER FERMT2 FERMT3 FGD5 FGF1 FGF14 FGF18 FGF21 FGFBP1 FGFR1 FGFR2 FHAD1 FHIT FHL3 FIG4 FILIP1 FKBP6 FLI1 FLNB FLT1 FLT3LG FMNL1 FMNL2 FN1 FNBP1L FNDC3A FNDC3B FNIP2 FOXL2NB FOXN3 FOXO1 FOXO3 FOXP1 FRAS1 FRMD1 FRMD4A FRMD8 FRRS1 FSTL4 FYCO1 FYN G0S2 G6PC2 GAB1 GAB2 GABARAPL2 GABBR2 GABPB2 GADD45GIP1 GADL1 GALM GALNT13 GALNT18 GALNT2 GALNTL6 GAS7 GASK1A GCH1 GCK GCN1 GDI2 GFM1 GFOD1 GFRA1 GIMAP8 GJB6 GLB1L2 GLCE GLI2 GLI3 GLO1 GLRX3 GLT1D1 GLTPD2 GMDS GMFB GNAO1 GNAS GNG4 GNPDA1 GOLGA4 GOLM1 GOLPH3 GOPC GORASP2 GOT2 GPAM GPATCH2 GPC5 GPC6 GPD2 GPR155 GPR156 GPR160 GPR3 GPX3 GPX6 GRAMD1B GRB10 GRB14 GRHL2 GRID1 GRID2 GRIK3 GRIK5 GRIN2A GRIN2C GRIN2D GSR GSTA4 GSTM2 GTF2E2 GTSF1L GUCA1B GXYLT1 HACD3 HAPLN2 HCRTR1 HDAC4 HDAC9 HDGF HEATR9 HECTD4 HECW1 HECW2 HEG1 HELZ HGSNAT HIPK2 HIVEP3 HLA-DQA1 HLA-DRB5 HM13 HMGCLL1 HNMT HNRNPA3 HNRNPUL1 HOXB3 HOXC4 HPCAL1 HS1BP3 HS2ST1 HS3ST1 HS6ST3 HSD17B12 HSD3B1 HSD3B7 HSPA12A HSPB1 ICA1L ICOS IFFO2 IFI27 IFIT5 IFT122 IFT22 IFT54 IGF1R IGFBP7 IGSF9B IKBKB IKZF2 IL16 IL18BP IL18R1 IL1RN IL38 IL4I1 INPP5A INPP5B INPP5F INPPL1 INSC INSR INTS9 IP6K2 IPO9 IQCF1 IQCH IQCJ-SCHIP1 IQGAP2 IQSEC1 IRAG2 IRF2 IRF2BPL ISCU ITFG1 ITGA1 ITGA2 ITGA6 ITGB1 ITGB3 ITIH5 ITLN2 ITPKB ITPR1 ITPRIP IZUMO2 JADE1 JADE2 JAK1 JAKMIP1 JARID2 JMJD6 KANK3 KAZN KBTBD6 KCNAB1 KCNE1 KCNIP1 KCNIP2 KCNJ1 KCNJ16 KCNK15 KCNK2 KCNK3 KCNMA1 KCNQ1 KCNT1 KCNU1 KCTD10 KCTD3 KCTD5 KDM2B KDM4B KDM4C KHDC1 KHNYN KIAA0319L KIAA0586 KIAA1217 KIAA1549 KIAA1755 KICS2 KIF1A KIF25 KIF26B KLF10 KLF11 KLF3 KLF4 KLF7 KLHL41 KLHL6 KMT2C KMT5C KNDC1 KRT20 KRT32 KRT40 KRTAP15-1 KRTAP4-1 KSR2 KYAT3 LAMA4 LAMB1 LANCL2 LARP4B LATS2 LBH LCN8 LDB2 LDLRAD3 LEF1 LGALS7B LGALS9 LGR4 LGR6 LHX3 LHX9 LIMA1 LIMCH1 LIMK2 LIMS2 LIPM LMBR1 LMF1 LMO2 LMO4 LMO7 LPIN3 LPP LRCH1 LRFN3 LRMDA LRP11 LRP2 LRP3 LRP5 LRRC1 LRRC8C LRRFIP1 LRRN4 LRRTM4 LSAMP LTBP2 LYRM4 LYST LYZL4 MACC1 MACF1 MACROD1 MACROD2 MAD1L1 MAD2L1 MADD MAEA MAGI1 MAMDC2 MAML2 MAML3 MAN1A1 MAN1A2 MANSC4 MAP10 MAP1A MAP1LC3C MAP3K14 MAP3K4 MAP3K5 MAP3K9 MAP4K1 MAP4K4 MAP7 MARCHF4 MARCHF6 MARCHF7 MARK2 MATN2 MBD2 MCC MCF2L MCL1 MCM9 MCOLN2 MCPH1 MDFI MDN1 MECOM MED12L MED13L MED15 MEGF11 MEGF8 MERTK MEST METTL15 METTL24 MFHAS1 MGA MGLL MIB2 MICALL2 MIDEAS MINDY3 MINK1 MLEC MLF2 MLIP MLXIPL MMP12 MMP13 MMP25 MMRN2 MOB2 MOB3A MOCS1 MPC2 MPPE1 MPRIP MRPL3 MRPS22 MRTFA MRTO4 MS4A12 MSANTD3 MSI2 MSMO1 MSRA MT1A MTCH2 MTCL2 MTCL3 MTHFD1 MTHFD1L MTMR10 MTMR7 MTRR MTUS1 MUC4 MUCL1 MUSK MVB12A MYCBP2 MYCBPAP MYEOV MYH14 MYH9 MYL12B MYLIP MYO10 MYO1B MYO3B MYO7B MYOM2 MYORG MYRIP MYT1L NAALAD2 NALF1 NAMPT NAV1 NBPF20 NCKAP5 NCOA1 NCOA2 NCOA6 NCOR2 NDE1 NDUFA7 NDUFV3 NECAB1 NEDD4L NEDD9 NEK7 NELFB NELL2 NEURL1B NF2 NFASC NFATC2 NFATC3 NFE2L1 NFIA NFIB NFIC NFKB1 NFYC NHEJ1 NHSL3 NID1 NINJ2 NIPBL NKAIN2 NKIRAS1 NKX6-3 NLGN1 NLK NMNAT2 NOD1 NOSTRIN NOTCH1 NOTCH3 NOX3 NPHP1 NPHS1 NPR3 NPY1R NR1H3 NRAP NRG2 NRIP1 NRN1 NRP2 NRROS NRXN2 NRXN3 NSMCE2 NT5E NTM NTN1 NTN4 NTNG1 NTRK2 NUAK1 NUDT1 NUMA1 NUP98 NXN NXPH1 NXPH2 OC90 OCA2 OCLN OMA1 OPA3 OPCML OR13D1 OR2F1 OR51E2 OR5B12 OR6S1 OR9Q1 ORC5 OSBPL1A OSBPL2 OSBPL5 OSBPL6 OSBPL8 OSER1 OTUB1 OXA1L P2RX3 P4HA2 PABPC1L PACRG PACS2 PACSIN3 PADI6 PAG1 PAIP2 PAK6 PALLD PALM2AKAP2 PAM PAMR1 PANK4 PANX2 PAPPA PAQR8 PARD3B PARN PARP8 PARVA PBLD PCBP3 PCDH1 PCDHA1 PCGF3 PCID2 PCNT PCP4L1 PCSK7 PCYT1A PDCD2L PDE1B PDE3A PDE4B PDE4D PDE6A PDE7B PDGFRA PDGFRL PDK4 PDLIM1 PDLIM5 PDXDC1 PDZRN4 PEAK1 PEAR1 PEDS1-UBE2V1 PER2 PEX5 PFKP PGAP4 PGBD1 PGM5 PHB1 PHF11 PHF21B PHLDB1 PIEZO1 PIK3CA PIK3R3 PITPNA PITPNC1 PITPNM3 PKD1L1 PKHD1 PKIB PKN1 PKP4 PLAUR PLCE1 PLCL1 PLCXD2 PLD1 PLD3 PLEKHG5 PLEKHG7 PLEKHO2 PLGRKT PLK2 PLOD2 PLXNA2 PLXNA4 PLXND1 PML PMPCB PMS1 PNKD PNMA2 PNMA8A POC1A POLE POMP PON2 PPA2 PPARD PPARGC1B PPIE PPIF PPM1B PPM1E PPM1F PPM1L PPP2R2B PPP2R2C PPP2R5C PPP4R4 PRAG1 PRDM1 PRDM14 PRDM16 PRICKLE1 PRKAG2 PRKCA PRKCE PRKCG PRKCH PRKCZ PRKG1 PRKG2 PRKN PRMT2IP PROS1 PRR12 PRR16 PRR5L PRRT4 PRSS3 PRTG PSAP PSD PSD2 PSD3 PSKH2 PSMD12 PTCH1 PTCH2 PTEN PTH1R PTK2 PTK2B PTPN14 PTPN20 PTPRB PTPRE PTPRG PTPRJ PTPRK PTPRN2 PTPRO PTPRR PTTG1IP PUM1 PWWP2A PXN PXT1 QPCT QSOX2 RAB11FIP3 RAB12 RAB30 RAB33B RAB37 RAB3IL1 RAB7A RAB8B RABEPK RAC1 RAD51B RAD9A RALA RAP1GAP2 RAPGEF1 RAPGEF4 RAPGEF5 RAPGEF6 RAPH1 RARA RASAL2 RASGEF1A RASGRP3 RASIP1 RASL11B RASSF1 RASSF3 RBAK-RBAKDN RBBP4 RBFOX1 RBFOX2 RBL1 RBM20 RBM28 RBM45 RBM6 RBMS1 RBMS3 RBP1 RCL1 RCOR1 RDH10 RELL1 RELT REN RERE RETREG1 REV1 RFC3 RFTN1 RFTN2 RFWD3 RFX8 RGMB RGS13 RGS20 RGS3 RGS6 RHBDD1 RHOBTB3 RIMBP2 RIMS1 RIMS2 RIPOR2 RMND5A RND3 RNF138 RNF149 RNF17 RNF212 RO60 ROBO1 ROBO3 RORA RPL32 RPL35 RPL5 RPRD1B RPS24 RPS6KA2 RPS6KC1 RPS7 RPS8 RPTOR RSL1D1 RSPH14 RSPH3 RSRC1 RTBDN RTN1 RUNX3 RUSF1 RWDD4 RXFP2 RYBP RYK RYR2 S100A12 SAG SAMD12 SAMD4A SAXO6 SBK1 SCAP SCARB1 SCARB2 SCN11A SCNN1A SCRN2 SCTR SCYL1 SCYL3 SDC3 SDK2 SDR42E1 SEC16B SEC31A SEL1L SEL1L3 SELENOI SELENOT SEMA3D SEMA3E SEMA3F SEMA5A SEMA5B SEMA6A SENP2 SEPTIN9 SERINC5 SERPINB6 SERPINB9 SERPINE2 SERTAD1 SESN2 SF3A3 SF3B2 SF3B3 SFI1 SFMBT2 SFT2D1 SGCB SGCD SGK1 SGMS1 SGO1 SH2B2 SH2D4B SH2D6 SH3BP1 SH3BP4 SH3D19 SH3GL1 SH3PXD2A SH3RF1 SH3RF3 SH3TC2 SH3YL1 SHANK2 SHC1 SHC2 SHE SHF SHISA5 SHISA6 SHOC1 SHROOM3 SIDT1 SIGLEC7 SIL1 SIPA1L1 SIRAL1 SLC17A1 SLC18A1 SLC19A1 SLC19A3 SLC1A1 SLC1A2 SLC1A4 SLC1A7 SLC23A2 SLC25A10 SLC25A12 SLC25A21 SLC25A28 SLC25A30 SLC25A33 SLC25A48 SLC27A1 SLC27A6 SLC29A1 SLC29A2 SLC2A1 SLC2A12 SLC2A3 SLC30A1 SLC30A7 SLC35D2 SLC35F1 SLC38A10 SLC38A4 SLC39A6 SLC39A8 SLC41A3 SLC43A1 SLC44A2 SLC44A3 SLC46A3 SLC4A1 SLC4A4 SLC5A1 SLC5A6 SLC6A1 SLC6A5 SLC6A6 SLC7A1 SLC7A5 SLC7A7 SLC8A1 SLC8A2 SLC9A1 SLC9A5 SLCO1A2 SLCO4A1 SLFN12L SLFN13 SMAD1 SMARCA2 SMCO4 SMG1 SMOC1 SMTN SMURF1 SMYD2 SMYD3 SNAP23 SNAP25 SNRK SNTB1 SNTB2 SNTG1 SNX18 SNX19 SNX21 SNX29 SNX8 SOBP SORBS1 SORBS2 SORCS2 SOX13 SOX5 SOX7 SPAAR SPARCL1 SPART SPATA13 SPATA22 SPATA33 SPATS2L SPECC1 SPG11 SPIDR SPIRE2 SPOCK1 SPON1 SPRED2 SPRY1 SPRY4 SPSB1 SPTBN1 SPTBN4 SQOR SRA1 SRCIN1 SRGAP1 SRGAP3 SRP19 SSBP2 SSH1 SSUH2 SSX2IP ST3GAL1 ST3GAL3 ST3GAL5 ST6GAL2 ST6GALNAC3 ST7 ST8SIA2 STAC2 STARD9 STAT4 STAU2 STIMATE-MUSTN1 STK10 STK24 STK3 STK32B STK39 STK40 STOM STRADB STRN3 STXBP6 SUCLG1 SUGCT SULF1 SULT2B1 SUMF1 SUOX SUSD6 SVIL SYDE2 SYNDIG1L SYNE1 SYNJ2 SYNM SYNRG SYT7 SYT9 SYVN1 SZRD1 TACC2 TAF1C TAMALIN TANC1 TBC1D1 TBC1D2 TBC1D26 TBC1D4 TBC1D8 TBCB TBCK TBL1XR1 TBX19 TCEANC2 TCF7L1 TCF7L2 TCP11L1 TDRP TEAD1 TELO2 TENM2 TENM3 TERF2IP TESPA1 TEX2 TFCP2 TFR2 TG TGFB1 TGFBR2 TGFBR3 TGM2 THADA THAP4 THOC6 THSD1 THSD4 THTPA TIAM2 TIMELESS TIMM44 TJP1 TK2 TLE1 TLE3 TLE6 TLL2 TLN2 TLR5 TM4SF18 TMC6 TMCC3 TMEM100 TMEM115 TMEM121B TMEM131 TMEM132C TMEM132D TMEM176B TMEM200A TMEM44 TMEM45A TMEM61 TMEM71 TMEM80 TMIE TMPRSS6 TMTC1 TMTC2 TMX1 TNFRSF10B TNFRSF10C TNFRSF13B TNFRSF19 TNFSF12-TNFSF13 TNIK TNIP1 TNRC18 TNRC6A TNS1 TNS3 TOLLIP TOM1L2 TONSL TOR3A TP53BP2 TPCN1 TPD52L1 TPK1 TPO TPST1 TRAPPC9 TRDN TRHDE TRIB1 TRIM14 TRIM2 TRIM24 TRIM25 TRIM62 TRIM66 TRMT9B TSC22D1 TSC22D2 TSC22D4 TSPAN11 TSPAN18 TSPAN9 TSPEAR TSPO TSPYL4 TTBK1 TTC7A TTC7B TTC9B TTLL6 TTPAL TUBAL3 TULP2 TUSC3 TUT4 TXNDC11 TYMS TYR UACA UBE2G2 UBE2H UBE2J2 UBE2O UBE2Z UBR4 UBXN10 UBXN11 UCK2 UGGT1 ULK1 UNC5D UNC80 UPB1 UPP1 UQCR11 URGCP-MRPS24 USP12 USP2 USP20 USP28 USP32 USP37 USP4 USP47 UST UVRAG UXS1 VAC14 VAV2 VCAN VEGFA VEPH1 VGLL4 VIPR2 VNN2 VPS13B VPS13D VPS18 VPS35L VPS51 VWA8 VWF WASF2 WASF3 WBP1L WDR20 WDR35 WDR37 WDR43 WFDC1 WIPF1 WRNIP1 WWC1 WWOX WWTR1 XKR4 XKR5 XKR6 XKR7 XPO4 XPR1 XXYLT1 XYLT1 YIPF4 YLPM1 ZBTB10 ZBTB20 ZC2HC1B ZC3H12D ZC3H18 ZCCHC14 ZDHHC22 ZFAND2A ZFHX3 ZFP1 ZFP41 ZFR2 ZFYVE27 ZMAT3 ZMIZ1 ZMYND8 ZNF136 ZNF260 ZNF267 ZNF366 ZNF385A ZNF425 ZNF468 ZNF496 ZNF521 ZNF532 ZNF536 ZNF565 ZNF608 ZNF609 ZNF646 ZNF649 ZNF672 ZNF736 ZNF76 ZNF768 ZNF776 ZNF787 ZNF823 ZNF827 ZNFX1 ZP1 ZP2 ZZZ3
